Source: Rummagene, which extracts columns of genes from supplementary tables. Genes are given as human symbols even where the study used another organism, and not in the table's order.

Genes (7): ATM BRCA1 BRCA2 BRIP1 PALB2 RAD50 RAD51D
Column: IFSO_11_2458432.nxml-Table_2-Gene

Paper: PMC11970748
